Gene lists read by software from the paper's tables and supplementary files (Rummagene). Names were converted to human gene symbols, whatever the organism studied; row order is not kept.

Genes (7): RBP2, SRF, TF, YY1, ZEB1, ZNF304, ZNF750
Column: 12964_2023_Article_1338.nxml-Table_2-TF_name

Paper: PMC10811905
